Paper: PMC2718658
Source: Rummagene, which extracts columns of genes from supplementary tables. Genes are given as human symbols even where the study used another organism, and not in the table's order.

Column: btn182.nxml--Gene
Caption: resources as presented in Table 4. The descriptions of the genes are presented in **Table 5**  Gene names normalized by Hugo and their descriptionTP53BRCA1EREGAKT1MAPK1TNFCCND1MYCAPCCDKN1BMAPK8NR3C1VEGFAMDM2POLD1SNORA62CNTN2PPA1TMEM37FZR1SSSCA1BCL2INS
Genes (22): AKT1 APC BCL2 BRCA1 CCND1 CDKN1B CNTN2 EREG FZR1 INS MAPK1 MAPK8 MDM2 MYC NR3C1 POLD1 PPA1 TMEM37 TNF TP53 VEGFA ZNRD2
